Gene lists read by software from the paper's tables and supplementary files (Rummagene). Names were converted to human gene symbols, whatever the organism studied; row order is not kept.

Genes (24): ACTB, ACTN4, CAPZB, CD2AP, DSTN, FLNA, FLNB, GYS1, INF2, IQGAP1, LRPPRC, MYH10, MYH9, MYL6, NCKAP1, NDUFA11, NDUFS1, NUBPL, OXSM, PDLIM1, RPN1, SLC3A2, SLC7A11, TLN1
Column: ijms-25-07156.nxml-Table_1-Gene_Symbol

Genes (8): CAPZB, DSTN, GYS1, IQGAP1, MYH9, NDUFA11, NDUFS1, OXSM
Column: ijms-25-07156.nxml-Table_2-Gene_Symbol

Paper: PMC11241771
